Source: Rummagene, which extracts columns of genes from supplementary tables. Genes are given as human symbols even where the study used another organism, and not in the table's order.

Genes (13): HOXA1, HOXA10, HOXA11, HOXA13, HOXA2, HOXA3, HOXA4, HOXA5, HOXA6, HOXA7, HOXA9, MSX1, TLX1
Column: 1471-2105-7-398.nxml--cluster_A
Caption: MySQL regular expression '^1+$' gives a list of 'omnipresent' genes, i.e. present in all **2**  Analysis of phylogenetic lineages containing human Hox cluster genesHOXD1HOXD3HOXD4HOXD8HOXD9HOXD10HOXD11HOXD12HOXD13

Genes (12): HOXB1, HOXB13, HOXB2, HOXB3, HOXB4, HOXB5, HOXB6, HOXB7, HOXB8, HOXB9, MSX2, TLX2
Column: 1471-2105-7-398.nxml--cluster_B

Genes (10): HOXC10, HOXC11, HOXC12, HOXC13, HOXC4, HOXC5, HOXC6, HOXC8, HOXC9, TLX3
Column: 1471-2105-7-398.nxml--cluster_C

Genes (9): HOXD1, HOXD10, HOXD11, HOXD12, HOXD13, HOXD3, HOXD4, HOXD8, HOXD9
Column: 1471-2105-7-398.nxml--cluster_D

Paper: PMC1570148
